Paper: PMC7131892 (part 89 of 222)
Gene lists read by software from the paper's tables and supplementary files (Rummagene). Names were converted to human gene symbols, whatever the organism studied; row order is not kept.

Column: NIHMS1554664-supplement-Sup_DataSet_4.xlsx-GO_ASD_AB-Unnamed_272
Genes (10): AURKAIP1, BCL10, DDX51, GAPT, HINT2, OR5B3, PTPN2, SLC22A14, XDH, ZFYVE19

Column: NIHMS1554664-supplement-Sup_DataSet_4.xlsx-GO_ASD_AB-Unnamed_273
Genes (10): ARL6IP5, ARRB1, ATP6V0A2, AZIN2, BNIP3, GPAT4, OR10W1, PLEKHF1, SART1, ZNF683

Column: NIHMS1554664-supplement-Sup_DataSet_4.xlsx-GO_ASD_AB-Unnamed_274
Genes (10): ATAD5, ATP1B1, BOK, DNAH14, OR10K1, SLC10A4, SORL1, TUB, USF1, YES1

Column: NIHMS1554664-supplement-Sup_DataSet_4.xlsx-GO_ASD_AB-Unnamed_275
Genes (10): ATP6V0C, C8G, DMTN, IFNW1, OR1L1, PFN4, RGS5, SLC10A6, SMAD6, SNX20

Column: NIHMS1554664-supplement-Sup_DataSet_4.xlsx-GO_ASD_AB-Unnamed_276
Genes (10): ATP4B, AXL, EMILIN1, FCER1G, FZD8, IFNW1, JUP, RGS16, SMCR8, SNCA

Column: NIHMS1554664-supplement-Sup_DataSet_4.xlsx-GO_ASD_AB-Unnamed_277
Genes (10): CAPZA3, CD28, CD300A, CSRP1, DUSP5, GLRA3, KIF18B, PAWR, TCAP, TOR1AIP1

Column: NIHMS1554664-supplement-Sup_DataSet_4.xlsx-GO_ASD_AB-Unnamed_278
Genes (10): ARF1, GABRA6, GEN1, GRB2, PRF1, PXK, RGS3, SCUBE1, TLR1, TOR3A

Column: NIHMS1554664-supplement-Sup_DataSet_4.xlsx-GO_ASD_AB-Unnamed_279
Genes (10): CALM2, CAVIN2, CD28, DUSP6, GABRB2, HK2, KATNA1, NLRP10, TAF7, TLR6

Column: NIHMS1554664-supplement-Sup_DataSet_4.xlsx-GO_ASD_AB-Unnamed_280
Genes (10): ATP13A5, C1S, CTC1, GLRA1, ING2, KALRN, OR2Y1, PTPN11, STXBP5L, TARBP2

Column: NIHMS1554664-supplement-Sup_DataSet_4.xlsx-GO_ASD_AB-Unnamed_281
Genes (10): ANO7, CHRNA9, CLEC4G, DGKQ, EGR3, KIF19, MAP6D1, RB1, STXBP6, VAV2

Column: NIHMS1554664-supplement-Sup_DataSet_4.xlsx-GO_ASD_AB-Unnamed_282
Genes (10): ADAMTS13, ATP2A1, IFNE, NFKBIE, NPM1, OR7D4, PXDC1, TBCK, WARS1, ZFPM1

Column: NIHMS1554664-supplement-Sup_DataSet_4.xlsx-GO_ASD_AB-Unnamed_283
Genes (10): GABRR1, HMG20A, IRF7, LONP1, OR9G1, PAK2, PTAFR, RNF41, SFRP2, ZBTB7B

Column: NIHMS1554664-supplement-Sup_DataSet_4.xlsx-GO_ASD_AB-Unnamed_284
Genes (10): BTLA, CEP97, FUT7, IGF1R, OR5M3, PLEKHA2, RASA1, SH2B2, SLC22A3, XRCC6

Column: NIHMS1554664-supplement-Sup_DataSet_4.xlsx-GO_ASD_AB-Unnamed_285
Genes (10): AQP5, ARHGAP26, CAV3, FRMPD2, IFNA10, MYO18A, NTRK3, OR5J2, SLC12A9, TIGIT

Column: NIHMS1554664-supplement-Sup_DataSet_4.xlsx-GO_ASD_AB-Unnamed_286
Genes (9): ADCY9, CLEC4G, LILRB4, MARVELD3, OR10AG1, RNF34, SLC26A7, TACSTD2, XRCC2

Column: NIHMS1554664-supplement-Sup_DataSet_4.xlsx-GO_ASD_AB-Unnamed_287
Genes (10): ABCB8, CIB1, OR4S2, PDPK1, PDPN, PLIN2, RASA4B, SATB1, TIAM2, ZP3

Column: NIHMS1554664-supplement-Sup_DataSet_4.xlsx-GO_ASD_AB-Unnamed_288
Genes (10): H3-3A, IFNA2, IFNL2, IGFBP3, INPP5J, LPAR3, NCOR1, NTRK2, RAD54B, RTP1

Column: NIHMS1554664-supplement-Sup_DataSet_4.xlsx-GO_ASD_AB-Unnamed_289
Genes (9): BLM, CDK10, GAP43, HMGB1, MYOCD, OR2T1, RGS20, S100A9, SLC25A25

Column: NIHMS1554664-supplement-Sup_DataSet_4.xlsx-GO_ASD_AB-Unnamed_290
Genes (10): ARRB2, C2CD2L, CLDN1, EBAG9, JAG2, MYH6, OR10P1, PRKN, SEMA4A, SLC5A12

Column: NIHMS1554664-supplement-Sup_DataSet_4.xlsx-GO_ASD_AB-Unnamed_291
Genes (10): ARHGAP39, CD55, DNAH10, INSIG1, POLD4, RASGRP1, RPTOR, SLC43A1, TMEM79, ZFP36L1

Column: NIHMS1554664-supplement-Sup_DataSet_4.xlsx-GO_ASD_AB-Unnamed_292
Genes (10): ADA, ADORA1, ARAP1, DRD2, IFNA10, MYO1C, OR52W1, RGS10, SMAD4, WASHC2C

Column: NIHMS1554664-supplement-Sup_DataSet_4.xlsx-GO_ASD_AB-Unnamed_293
Genes (10): ARFGAP2, CABP4, IL27, KIF13B, LILRB4, MAPT, PF4, PRDM15, SLC22A8, SNX32

Column: NIHMS1554664-supplement-Sup_DataSet_4.xlsx-GO_ASD_AB-Unnamed_294
Genes (10): B3GAT3, COMMD1, DDX42, ESPN, OR4B1, SIRT3, SLC22A9, SPN, TNFRSF4, UCN

Column: NIHMS1554664-supplement-Sup_DataSet_4.xlsx-GO_ASD_AB-Unnamed_295
Genes (10): ABCA4, AKT1, CDC42EP2, GZMM, NANOS2, NHEJ1, OR11H4, PRKCD, SLC7A11, SYT12

Column: NIHMS1554664-supplement-Sup_DataSet_4.xlsx-GO_ASD_AB-Unnamed_296
Genes (9): ANO4, CBLC, FZD9, IFNA1, METAP1, MIA2, OR4D11, SNX33, ZP3

Column: NIHMS1554664-supplement-Sup_DataSet_4.xlsx-GO_ASD_AB-Unnamed_297
Genes (10): ANXA5, CLEC4C, DDX47, DRD3, IFNA2, NLRP12, OR11H6, RGS18, SLX4, SPTBN2

Column: NIHMS1554664-supplement-Sup_DataSet_4.xlsx-GO_ASD_AB-Unnamed_298
Genes (10): ACP4, ACSL1, DOCK1, ERCC6, ITGA2, LRRK2, OR4K17, PDCD1, SH2D1B, SNX31

Column: NIHMS1554664-supplement-Sup_DataSet_4.xlsx-GO_ASD_AB-Unnamed_299
Genes (10): ATP5MF, DCP1B, F2RL2, HMGB1, MTOR, NOC2L, OR10H4, PITPNA, RPL11, SLC25A4

Column: NIHMS1554664-supplement-Sup_DataSet_4.xlsx-GO_ASD_AB-Unnamed_300
Genes (10): ASAP2, ATP5PO, CD247, CD55, F2RL1, GABRA2, MTF2, OR51B6, PAX5, PHLDA3

Column: NIHMS1554664-supplement-Sup_DataSet_4.xlsx-GO_ASD_AB-Unnamed_301
Genes (9): CD3E, CD47, GMFB, KLKB1, OR4L1, PLA2R1, RABGAP1L, SH3PXD2B, TIPRL

Column: NIHMS1554664-supplement-Sup_DataSet_4.xlsx-GO_ASD_AB-Unnamed_302
Genes (10): ADA, ANKH, ATP5MGL, CR1, ENSA, OR4K13, PDSS2, RAG2, RASGRP3, SRC

Column: NIHMS1554664-supplement-Sup_DataSet_4.xlsx-GO_ASD_AB-Unnamed_303
Genes (10): ATG7, CLVS1, DUSP10, IFNL3, LIME1, OR4K5, PITPNC1, RANBP2, RTEL1, SHH

Column: NIHMS1554664-supplement-Sup_DataSet_4.xlsx-GO_ASD_AB-Unnamed_304
Genes (10): ASAP1, CALM2, COL1A2, DYNLL2, LILRB3, OR4M1, SLC16A1, SPTAN1, SRC, TRIM72

Column: NIHMS1554664-supplement-Sup_DataSet_4.xlsx-GO_ASD_AB-Unnamed_305
Genes (9): ADCY1, ADPRHL1, AMER3, CFI, IL27, OR5AN1, PHF2, SLC7A7, SPOPL

Column: NIHMS1554664-supplement-Sup_DataSet_4.xlsx-GO_ASD_AB-Unnamed_306
Genes (9): CLEC6A, CTDSP1, NOS3, OPA1, OR4C5, PELI1, SLC26A2, SNX18, THY1

Column: NIHMS1554664-supplement-Sup_DataSet_4.xlsx-GO_ASD_AB-Unnamed_307
Genes (9): AZIN1, CLDN17, CTDSPL, DENND1B, OR4C3, PITPNB, PRMT6, SPN, YWHAZ

Column: NIHMS1554664-supplement-Sup_DataSet_4.xlsx-GO_ASD_AB-Unnamed_308
Genes (9): CAPZA2, DPP4, FZD6, LAT, LRTM1, OR4S1, RASA2, RPH3AL, SLC6A1

Column: NIHMS1554664-supplement-Sup_DataSet_4.xlsx-GO_ASD_AB-Unnamed_309
Genes (9): ADGRB1, CPT2, GNAQ, KLRK1, LCMT1, OR4X1, PDCD1LG2, SLIT2, SYK

Column: NIHMS1554664-supplement-Sup_DataSet_4.xlsx-GO_ASD_AB-Unnamed_310
Genes (9): DGKQ, EMP2, FES, KIF13B, MMP16, OR51V1, PRKACG, SLC35F6, SLC38A10

Column: NIHMS1554664-supplement-Sup_DataSet_4.xlsx-GO_ASD_AB-Unnamed_311
Genes (9): AQP3, CDK20, IFNA1, IFNA7, OR52E2, PLCB1, SIAH3, SLC34A2, SNCA

Column: NIHMS1554664-supplement-Sup_DataSet_4.xlsx-GO_ASD_AB-Unnamed_312
Genes (9): ANXA2, CARD11, CLEC1B, EXOSC6, GHRL, OR51G2, PATL2, SFRP2, SLC13A3

Column: NIHMS1554664-supplement-Sup_DataSet_4.xlsx-GO_ASD_AB-Unnamed_313
Genes (9): GAS6, GPX1, HPS6, IFNA14, NRARP, NRG1, OR51A7, PLA2G2F, TNIP1

Column: NIHMS1554664-supplement-Sup_DataSet_4.xlsx-GO_ASD_AB-Unnamed_314
Genes (9): AGAP1, APOA2, BOD1, IFNA13, MTOR, OR51T1, PRKCB, RBM14, TIPE3

Column: NIHMS1554664-supplement-Sup_DataSet_4.xlsx-GO_ASD_AB-Unnamed_315
Genes (9): ADAP2, ARPIN, IFNA17, IGFBP3, OR51S1, PINK1, PNP, SCNN1G, SV2A

Column: NIHMS1554664-supplement-Sup_DataSet_4.xlsx-GO_ASD_AB-Unnamed_316
Genes (9): APOA2, BPIFC, CR1, EPHA1, IFNA4, MYO5B, OR51F2, STC1, TWF2

Column: NIHMS1554664-supplement-Sup_DataSet_4.xlsx-GO_ASD_AB-Unnamed_317
Genes (9): ANKFY1, ARHGAP27, ARPIN-AP3S2, CLIC6, MAFB, MFHAS1, OR2T35, TNFRSF13B, VKORC1

Column: NIHMS1554664-supplement-Sup_DataSet_4.xlsx-GO_ASD_AB-Unnamed_318
Genes (9): AIDA, AQP2, CDKN2B, CYB5R1, LAT, LILRA6, OR14C36, PTTG2, RGS12

Column: NIHMS1554664-supplement-Sup_DataSet_4.xlsx-GO_ASD_AB-Unnamed_319
Genes (9): ABR, ACE, AXL, CD300LF, CDKN2A, KLRK1, OR2M7, SHANK3, TARM1

Column: NIHMS1554664-supplement-Sup_DataSet_4.xlsx-GO_ASD_AB-Unnamed_320
Genes (9): ABCG1, ARHGAP35, C9orf72, IFNA7, OR2T12, PCLO, PINX1, SERPINF2, SHLD3

Column: NIHMS1554664-supplement-Sup_DataSet_4.xlsx-GO_ASD_AB-Unnamed_321
Genes (9): ARAP1, CALM3, CHMP4A, IFNA14, KRT1, LYN, OR2T33, PARD3, SLC37A1

Column: NIHMS1554664-supplement-Sup_DataSet_4.xlsx-GO_ASD_AB-Unnamed_322
Genes (8): ANO10, IFNA13, IRF2, KALRN, LRRC4C, MAPT, OR2AJ1, TEN1

Column: NIHMS1554664-supplement-Sup_DataSet_4.xlsx-GO_ASD_AB-Unnamed_323
Genes (8): IFNA17, OR2T8, PLCD1, PTPRJ, RTEL1, SCNN1B, SLC1A7, TAOK1

Column: NIHMS1554664-supplement-Sup_DataSet_4.xlsx-GO_ASD_AB-Unnamed_324
Genes (7): CHRM1, DBF4B, IFNA4, OR2G3, RPS3, SESTD1, SLC16A14

Column: NIHMS1554664-supplement-Sup_DataSet_4.xlsx-GO_ASD_AB-Unnamed_325
Genes (7): COL3A1, DDOST, DRD2, GABRG1, OR2G2, PLA2G2A, TBC1D24

Column: NIHMS1554664-supplement-Sup_DataSet_4.xlsx-GO_ASD_AB-Unnamed_326
Genes (7): DNAJB4, GABRB1, LATS2, OR2B11, P2RY12, SERPINA5, TARM1

Column: NIHMS1554664-supplement-Sup_DataSet_4.xlsx-GO_ASD_AB-Unnamed_327
Genes (7): DUSP19, HMGB1, NPR1, OR2D3, PDCD4, PRKDC, SLC22A15

Column: NIHMS1554664-supplement-Sup_DataSet_4.xlsx-GO_ASD_AB-Unnamed_328
Genes (7): ADORA1, ARHGAP25, GP9, LYN, NOXO1, OR6B3, PPP1R1C

Column: NIHMS1554664-supplement-Sup_DataSet_4.xlsx-GO_ASD_AB-Unnamed_329
Genes (6): FOXO1, P2RY1, PCOLCE2, SLC2A2, TAS1R2, TRPV1

Column: NIHMS1554664-supplement-Sup_DataSet_4.xlsx-GO_ASD_AB-Unnamed_330
Genes (6): CXCL1, FABP1, MBIP, NF1, OR13D1, ZFPM2

Column: NIHMS1554664-supplement-Sup_DataSet_4.xlsx-GO_ASD_AB-Unnamed_331
Genes (6): ANXA4, GPD1L, HAS2, OR9A2, SLC6A20, SPDYA

Column: NIHMS1554664-supplement-Sup_DataSet_4.xlsx-GO_ASD_AB-Unnamed_332
Genes (6): ANXA6, DTX3L, HHEX, OR2AP1, PDGFD, PRKCD

Column: NIHMS1554664-supplement-Sup_DataSet_4.xlsx-GO_ASD_AB-Unnamed_333
Genes (6): CDYL, OR6C4, PRKCD, PRKCE, PSAP, SLC51A

Column: NIHMS1554664-supplement-Sup_DataSet_4.xlsx-GO_ASD_AB-Unnamed_334
Genes (6): CSN3, GPAA1, GRM2, OR6C2, PLXNB1, PTPRR

Column: NIHMS1554664-supplement-Sup_DataSet_4.xlsx-GO_ASD_AB-Unnamed_335
Genes (6): CNKSR3, FGG, LPAR1, NPY5R, OR10A7, RANBP3L

Column: NIHMS1554664-supplement-Sup_DataSet_4.xlsx-GO_ASD_AB-Unnamed_336
Genes (6): C2CD4A, CASP3, FGB, PID1, SERINC5, SSC5D

Column: NIHMS1554664-supplement-Sup_DataSet_4.xlsx-GO_ASD_AB-Unnamed_337
Genes (6): OR1E1, PIK3CD, RICTOR, SLC6A18, SMURF1, TRIP12

Column: NIHMS1554664-supplement-Sup_DataSet_4.xlsx-GO_ASD_AB-Unnamed_338
Genes (6): AQP4, IMPACT, OPA1, OR3A1, SLC35A1, STXBP5

Column: NIHMS1554664-supplement-Sup_DataSet_4.xlsx-GO_ASD_AB-Unnamed_339
Genes (6): CYP4F11, DLC1, GRK5, RRH, SLC13A4, THY1

Column: NIHMS1554664-supplement-Sup_DataSet_4.xlsx-GO_ASD_AB-Unnamed_340
Genes (6): ALDH1A1, CA3, CCDC66, FOXB1, SYT15, UBASH3B

Column: NIHMS1554664-supplement-Sup_DataSet_4.xlsx-GO_ASD_AB-Unnamed_341
Genes (6): ANGPT1, GAPVD1, JMJD1C, OR6K6, SLC4A2, UQCC3

Column: NIHMS1554664-supplement-Sup_DataSet_4.xlsx-GO_ASD_AB-Unnamed_342
Genes (6): LRRK1, OR10Q1, PRL, SLC7A13, SNX2, VCP

Column: NIHMS1554664-supplement-Sup_DataSet_4.xlsx-GO_ASD_AB-Unnamed_343
Genes (6): ARHGAP12, FIBP, OR2A4, SLC25A32, TECPR1, UCHL1

Column: NIHMS1554664-supplement-Sup_DataSet_4.xlsx-GO_ASD_AB-Unnamed_344
Genes (6): ARHGAP42, C2CD4B, HPSE, OR10K2, RABGEF1, SYK

Column: NIHMS1554664-supplement-Sup_DataSet_4.xlsx-GO_ASD_AB-Unnamed_345
Genes (6): ABCA1, FLCN, FRS2, MTX1, OR51E1, SYT3

Column: NIHMS1554664-supplement-Sup_DataSet_4.xlsx-GO_ASD_AB-Unnamed_346
Genes (6): ADCY5, CLPX, NUP62, OR56B4, SAMSN1, SLC16A9

Column: NIHMS1554664-supplement-Sup_DataSet_4.xlsx-GO_ASD_AB-Unnamed_347
Genes (6): CPNE1, DEPTOR, FOLR2, GREM1, OR52E4, SAA1

Column: NIHMS1554664-supplement-Sup_DataSet_4.xlsx-GO_ASD_AB-Unnamed_348
Genes (6): GNAQ, HEG1, NKX3-1, OR52N2, VAMP2, VDAC2

Column: NIHMS1554664-supplement-Sup_DataSet_4.xlsx-GO_ASD_AB-Unnamed_349
Genes (6): CPTP, OR52N1, PPEF2, SGSM1, SLC6A5, STAT5B

Column: NIHMS1554664-supplement-Sup_DataSet_4.xlsx-GO_ASD_AB-Unnamed_350
Genes (6): AVPR1A, C1QTNF1, C2CD4D, OR52N5, SH3RF2, TBC1D21

Column: NIHMS1554664-supplement-Sup_DataSet_4.xlsx-GO_ASD_AB-Unnamed_351
Genes (6): CD109, CD34, GABRB3, GPRC5B, OR56B1, PIRT

Column: NIHMS1554664-supplement-Sup_DataSet_4.xlsx-GO_ASD_AB-Unnamed_352
Genes (6): ATP9B, KLHL40, OR52N4, SELP, TBC1D2B, TICAM2

Column: NIHMS1554664-supplement-Sup_DataSet_4.xlsx-GO_ASD_AB-Unnamed_353
Genes (6): ADCY6, CYB5R2, IGF2, OR5AK2, PLA2G4B, SKI

Column: NIHMS1554664-supplement-Sup_DataSet_4.xlsx-GO_ASD_AB-Unnamed_354
Genes (6): BTC, DUSP2, OR5M8, SLC38A8, TBC1D16, TWF2

Column: NIHMS1554664-supplement-Sup_DataSet_4.xlsx-GO_ASD_AB-Unnamed_355
Genes (5): CDC42EP5, NCK1, NLRP6, OR6T1, SLC27A4

Column: NIHMS1554664-supplement-Sup_DataSet_4.xlsx-GO_ASD_AB-Unnamed_356
Genes (6): CA4, DOC2B, MLST8, OR8D4, P2RY2, XDH

Column: NIHMS1554664-supplement-Sup_DataSet_4.xlsx-GO_ASD_AB-Unnamed_357
Genes (5): KDF1, OR52D1, PINK1, RAB4A, TTYH1

Column: NIHMS1554664-supplement-Sup_DataSet_4.xlsx-GO_ASD_AB-Unnamed_358
Genes (5): DMTN, DNAJC7, OR52H1, SFN, SLC43A2

Column: NIHMS1554664-supplement-Sup_DataSet_4.xlsx-GO_ASD_AB-Unnamed_359
Genes (5): A2M, AXIN2, BEST1, CTBP1, OR8H1

Column: NIHMS1554664-supplement-Sup_DataSet_4.xlsx-GO_ASD_AB-Unnamed_360
Genes (5): HSD11B2, OR5T1, SFTPB, SLC3A2, ZFYVE28

Column: NIHMS1554664-supplement-Sup_DataSet_4.xlsx-GO_ASD_AB-Unnamed_361
Genes (5): ANO6, CALM3, GRM5, OR5T2, SLC22A11

Column: NIHMS1554664-supplement-Sup_DataSet_4.xlsx-GO_ASD_AB-Unnamed_362
Genes (5): GBA1, LRRC3, MAP2K1, MFSD2A, OR2Z1

Column: NIHMS1554664-supplement-Sup_DataSet_4.xlsx-GO_ASD_AB-Unnamed_363
Genes (5): ADAR, AFAP1L2, OR8K5, SERINC2, SH2B1

Column: NIHMS1554664-supplement-Sup_DataSet_4.xlsx-GO_ASD_AB-Unnamed_364
Genes (5): ERBB4, OR8H3, PPP1R35, RGS14, SLC20A2

Column: NIHMS1554664-supplement-Sup_DataSet_4.xlsx-GO_ASD_AB-Unnamed_365
Genes (5): OR8H2, SLC16A4, TBC1D10B, THBD, VPS28

Column: NIHMS1554664-supplement-Sup_DataSet_4.xlsx-GO_ASD_AB-Unnamed_366
Genes (5): AHCYL1, GP5, OR5AS1, TOR1AIP2, UBXN1

Column: NIHMS1554664-supplement-Sup_DataSet_4.xlsx-GO_ASD_AB-Unnamed_367
Genes (5): CA7, CYP11B2, HSPB2, LRP5, OR6S1

Column: NIHMS1554664-supplement-Sup_DataSet_4.xlsx-GO_ASD_AB-Unnamed_368
Genes (5): ALOXE3, OR4C6, PLA2G4F, PLPP3, RALGAPB

Column: NIHMS1554664-supplement-Sup_DataSet_4.xlsx-GO_ASD_AB-Unnamed_369
Genes (5): GRM5, OR4P4, PRKAA2, PTPN11, RASA4B

Column: NIHMS1554664-supplement-Sup_DataSet_4.xlsx-GO_ASD_AB-Unnamed_370
Genes (5): CAMK2N1, GATA2, OR4C15, PRELID1, PRKCE

Column: NIHMS1554664-supplement-Sup_DataSet_4.xlsx-GO_ASD_AB-Unnamed_371
Genes (5): ALOX12B, ATF3, CDK5R2, OR4A15, SLC33A1

Column: NIHMS1554664-supplement-Sup_DataSet_4.xlsx-GO_ASD_AB-Unnamed_372
Genes (5): LRRTM1, OR4A16, PTAFR, RGS19, ZFPM1

Column: NIHMS1554664-supplement-Sup_DataSet_4.xlsx-GO_ASD_AB-Unnamed_373
Genes (5): CLIC4, DUSP19, F2, MAL, OR52K2

Column: NIHMS1554664-supplement-Sup_DataSet_4.xlsx-GO_ASD_AB-Unnamed_374
Genes (5): MALT1, MRPS11, OXTR, RNF149, SLC38A11

Column: NIHMS1554664-supplement-Sup_DataSet_4.xlsx-GO_ASD_AB-Unnamed_375
Genes (5): CLIC3, F2R, OR52A1, PAQR3, RASGRP1

Column: NIHMS1554664-supplement-Sup_DataSet_4.xlsx-GO_ASD_AB-Unnamed_376
Genes (5): AGAP5, OR6B2, SLC16A5, UCN, UTS2R

Column: NIHMS1554664-supplement-Sup_DataSet_4.xlsx-GO_ASD_AB-Unnamed_377
Genes (5): CKS1B, DTX3L, FABP4, OR5P3, RAP2B

Column: NIHMS1554664-supplement-Sup_DataSet_4.xlsx-GO_ASD_AB-Unnamed_378
Genes (5): KCNK4, MOB1B, NEUROG1, TCAF2, ZC3H12A

Column: NIHMS1554664-supplement-Sup_DataSet_4.xlsx-GO_ASD_AB-Unnamed_379
Genes (5): AGFG1, CAV3, KLF15, RAD51B, SLC23A1

Column: NIHMS1554664-supplement-Sup_DataSet_4.xlsx-GO_ASD_AB-Unnamed_380
Genes (5): ANXA2, ARL6IP1, CAMK2N2, CCS, OR2V2

Column: NIHMS1554664-supplement-Sup_DataSet_4.xlsx-GO_ASD_AB-Unnamed_381
Genes (5): ABAT, EMB, OR10G7, RALGAPA1, SENP2

Column: NIHMS1554664-supplement-Sup_DataSet_4.xlsx-GO_ASD_AB-Unnamed_382
Genes (5): GAS6, OR4Q3, PRKCD, SH3PXD2B, SLC26A5

Column: NIHMS1554664-supplement-Sup_DataSet_4.xlsx-GO_ASD_AB-Unnamed_383
Genes (5): H3C13, OR2T29, RIN1, TRIAP1, UVSSA

Column: NIHMS1554664-supplement-Sup_DataSet_4.xlsx-GO_ASD_AB-Unnamed_384
Genes (5): ACTG1, ARHGAP1, OR4F15, PLA2G1B, SPRY1

Column: NIHMS1554664-supplement-Sup_DataSet_4.xlsx-GO_ASD_AB-Unnamed_385
Genes (5): ADRA2C, DUSP7, OR4M2B, TBC1D10C, TRH

Column: NIHMS1554664-supplement-Sup_DataSet_4.xlsx-GO_ASD_AB-Unnamed_386
Genes (5): A2M, CADM1, LRRC8E, MAD2L1, PROS1

Column: NIHMS1554664-supplement-Sup_DataSet_4.xlsx-GO_ASD_AB-Unnamed_387
Genes (5): CDK5R1, F2RL1, LRRC8C, MAFF, OR1G1

Column: NIHMS1554664-supplement-Sup_DataSet_4.xlsx-GO_ASD_AB-Unnamed_388
Genes (5): GP1BA, LRRC8D, OR51B4, RABEP2, SPINK1

Column: NIHMS1554664-supplement-Sup_DataSet_4.xlsx-GO_ASD_AB-Unnamed_389
Genes (5): CASP3, JUN, NMUR1, OR52E8, PRKG1

Column: NIHMS1554664-supplement-Sup_DataSet_4.xlsx-GO_ASD_AB-Unnamed_390
Genes (5): CYP4F12, LMTK2, OR5P2, P2RY6, RIC8A

Column: NIHMS1554664-supplement-Sup_DataSet_4.xlsx-GO_ASD_AB-Unnamed_391
Genes (5): ALS2CL, ANO5, BLOC1S4, OR2T34, OXR1

Column: NIHMS1554664-supplement-Sup_DataSet_4.xlsx-GO_ASD_AB-Unnamed_392
Genes (5): GNG2, GPER1, OR52L1, PRNP, PSAPL1

Column: NIHMS1554664-supplement-Sup_DataSet_4.xlsx-GO_ASD_AB-Unnamed_393
Genes (5): CDK5, CEBPB, ELMOD2, IFNA10, OR56A4

Column: NIHMS1554664-supplement-Sup_DataSet_4.xlsx-GO_ASD_AB-Unnamed_394
Genes (5): CDC42EP4, DENND5A, KRT16, STARD5, WNK2

Column: NIHMS1554664-supplement-Sup_DataSet_4.xlsx-GO_ASD_AB-Unnamed_395
Genes (5): C2CD2L, DACT1, F2, OR2T10, TMPRSS6

Column: NIHMS1554664-supplement-Sup_DataSet_4.xlsx-GO_ASD_AB-Unnamed_396
Genes (5): AGXT, CYP4A11, NDRG2, OR4F6, PRKRA

Column: NIHMS1554664-supplement-Sup_DataSet_4.xlsx-GO_ASD_AB-Unnamed_397
Genes (5): OR10J5, PAK2, PEAR1, PPP1R36, SLC22A13

Column: NIHMS1554664-supplement-Sup_DataSet_4.xlsx-GO_ASD_AB-Unnamed_398
Genes (5): ABCD2, ARHGAP45, OR1D2, P2RX2, SPRED1

Column: NIHMS1554664-supplement-Sup_DataSet_4.xlsx-GO_ASD_AB-Unnamed_399
Genes (5): OR4N5, PLCB1, PPP1R14D, PRKAR1B, SLC19A1

Column: NIHMS1554664-supplement-Sup_DataSet_4.xlsx-GO_ASD_AB-Unnamed_400
Genes (5): BAG5, OR56A3, PITPNA, PLSCR1, RGS6

Column: NIHMS1554664-supplement-Sup_DataSet_4.xlsx-GO_ASD_AB-Unnamed_401
Genes (5): IFNA2, OR51M1, RGS7, SLC16A11, SMPD1

Column: NIHMS1554664-supplement-Sup_DataSet_4.xlsx-GO_ASD_AB-Unnamed_402
Genes (5): GAS6, OR6A2, SERPINA5, SLC16A13, TRIM44

Column: NIHMS1554664-supplement-Sup_DataSet_4.xlsx-GO_ASD_AB-Unnamed_403
Genes (5): DAZAP2, ILK, OR6C70, SLC4A5, SLC6A19

Column: NIHMS1554664-supplement-Sup_DataSet_4.xlsx-GO_ASD_AB-Unnamed_404
Genes (5): ADAP2, BLOC1S3, MAPK7, OR2V1, SLCO2A1

Column: NIHMS1554664-supplement-Sup_DataSet_4.xlsx-GO_ASD_AB-Unnamed_405
Genes (5): CLDN4, EFNA5, LEP, OR7A17, TERF2IP

Column: NIHMS1554664-supplement-Sup_DataSet_4.xlsx-GO_ASD_AB-Unnamed_406
Genes (5): PDE6G, PDZK1, PLK1, PRTN3, RPS27L

Column: NIHMS1554664-supplement-Sup_DataSet_4.xlsx-GO_ASD_AB-Unnamed_407
Genes (5): CA5A, ELFN2, NCOR2, NRG3, OR6C76

Column: NIHMS1554664-supplement-Sup_DataSet_4.xlsx-GO_ASD_AB-Unnamed_408
Genes (5): GRK1, HBG2, RASA3, SLC22A1, YWHAB

Column: NIHMS1554664-supplement-Sup_DataSet_4.xlsx-GO_ASD_AB-Unnamed_409
Genes (5): ARHGAP30, GREM1, HDAC2, OR5D14, SLCO3A1

Column: NIHMS1554664-supplement-Sup_DataSet_4.xlsx-GO_ASD_AB-Unnamed_410
Genes (5): ADA, ARAP1, DUSP18, OR5D18, SLC38A9

Column: NIHMS1554664-supplement-Sup_DataSet_4.xlsx-GO_ASD_AB-Unnamed_411
Genes (5): ANO6, BCR, MAFG, OR10T2, PHB1

Column: NIHMS1554664-supplement-Sup_DataSet_4.xlsx-GO_ASD_AB-Unnamed_412
Genes (5): DUS2, RGS9BP, RINL, SLC25A22, SRC

Column: NIHMS1554664-supplement-Sup_DataSet_4.xlsx-GO_ASD_AB-Unnamed_413
Genes (5): AGAP4, KCNJ10, OR6P1, PPP1R14A, SLC22A4

Column: NIHMS1554664-supplement-Sup_DataSet_4.xlsx-GO_ASD_AB-Unnamed_414
Genes (5): C15orf62, OR9Q1, PSCA, SERPINA1, SLC25A20

Column: NIHMS1554664-supplement-Sup_DataSet_4.xlsx-GO_ASD_AB-Unnamed_415
Genes (5): ERFE, NXN, OR9Q2, RALGAPA2, SERPINB2

Column: NIHMS1554664-supplement-Sup_DataSet_4.xlsx-GO_ASD_AB-Unnamed_416
Genes (5): HRNR, NOXA1, OR10H1, OTUB1, SLC17A8

Column: NIHMS1554664-supplement-Sup_DataSet_4.xlsx-GO_ASD_AB-Unnamed_417
Genes (5): CD300A, IFNA1, PDZD7, SLC36A4, SLX4

Column: NIHMS1554664-supplement-Sup_DataSet_4.xlsx-GO_ASD_AB-Unnamed_418
Genes (5): CTNNB1, LRRK2, OR13F1, PITPNB, PLCG2

Column: NIHMS1554664-supplement-Sup_DataSet_4.xlsx-GO_ASD_AB-Unnamed_419
Genes (5): ALKAL2, BPIFA1, OR13C8, PBK, SLC25A42

Column: NIHMS1554664-supplement-Sup_DataSet_4.xlsx-GO_ASD_AB-Unnamed_420
Genes (5): DDIT4, MAFK, OR2AK2, SLC26A11, TBC1D28

Column: NIHMS1554664-supplement-Sup_DataSet_4.xlsx-GO_ASD_AB-Unnamed_421
Genes (5): BDKRB2, OR5W2, SLC25A41, SRGAP3, STK39

Column: NIHMS1554664-supplement-Sup_DataSet_4.xlsx-GO_ASD_AB-Unnamed_422
Genes (5): CDC50B, HEXIM2, NOXO1, OR2T27, PAPSS2

Column: NIHMS1554664-supplement-Sup_DataSet_4.xlsx-GO_ASD_AB-Unnamed_423
Genes (5): ALKAL1, F5, GABRG3, LDLRAD4, OR52B6

Column: NIHMS1554664-supplement-Sup_DataSet_4.xlsx-GO_ASD_AB-Unnamed_424
Genes (5): CAPZA2, NF1, P2RX2, PKIG, SLC61A1

Column: NIHMS1554664-supplement-Sup_DataSet_4.xlsx-GO_ASD_AB-Unnamed_425
Genes (5): APRT, GM2A, OR6C75, RGS14, SLC25A18

Column: NIHMS1554664-supplement-Sup_DataSet_4.xlsx-GO_ASD_AB-Unnamed_426
Genes (5): CLPSL2, EFNA1, GP1BB, OR51I2, SLC25A21

Column: NIHMS1554664-supplement-Sup_DataSet_4.xlsx-GO_ASD_AB-Unnamed_427
Genes (5): ABAT, EMP2, OR7D2, RGPD4, SIN3A

Column: NIHMS1554664-supplement-Sup_DataSet_4.xlsx-GO_ASD_AB-Unnamed_428
Genes (5): ARHGEF12, GPS1, HBE1, RTP5, SLC25A10

Column: NIHMS1554664-supplement-Sup_DataSet_4.xlsx-GO_ASD_AB-Unnamed_429
Genes (5): EYS, HBG1, PYDC1, SRGAP1, TIPE3

Column: NIHMS1554664-supplement-Sup_DataSet_4.xlsx-GO_ASD_AB-Unnamed_430
Genes (5): GMFB, IFNA7, OR2AG2, PLA2G6, YWHAG

Column: NIHMS1554664-supplement-Sup_DataSet_4.xlsx-GO_ASD_AB-Unnamed_431
Genes (5): CRTAP, HBD, OR7A5, SERINC4, TBC1D9B

Column: NIHMS1554664-supplement-Sup_DataSet_4.xlsx-GO_ASD_AB-Unnamed_432
Genes (5): CLCNKB, FABP4, GUCA2A, IFNA14, OR6C6

Column: NIHMS1554664-supplement-Sup_DataSet_4.xlsx-GO_ASD_AB-Unnamed_433
Genes (5): IFNA13, LCN12, OR6N2, SDR16C5, SIPA1L1

Column: NIHMS1554664-supplement-Sup_DataSet_4.xlsx-GO_ASD_AB-Unnamed_434
Genes (5): IFNA17, OR2G6, PKIA, PSAP, SLC22A10

Column: NIHMS1554664-supplement-Sup_DataSet_4.xlsx-GO_ASD_AB-Unnamed_435
Genes (5): CA13, IFNA4, MMP17, OR2L13, PRKCE

Column: NIHMS1554664-supplement-Sup_DataSet_4.xlsx-GO_ASD_AB-Unnamed_436
Genes (5): CALM1, HBB, OR6M1, RAB11B, SOCS5

Column: NIHMS1554664-supplement-Sup_DataSet_4.xlsx-GO_ASD_AB-Unnamed_437
Genes (5): ARHGAP11A, DCANP1, HDAC3, OR8A1, SLC52A2

Column: NIHMS1554664-supplement-Sup_DataSet_4.xlsx-GO_ASD_AB-Unnamed_438
Genes (5): ARHGEF15, CALHM1, LYN, OR6K2, PTEN

Column: NIHMS1554664-supplement-Sup_DataSet_4.xlsx-GO_ASD_AB-Unnamed_440
Genes (5): CHML, OR2C3, PRNP, SLC51B, TIFAB

Column: NIHMS1554664-supplement-Sup_DataSet_4.xlsx-GO_ASD_AB-Unnamed_441
Genes (5): GABRA5, INPP5B, ITGB3, OR10S1, QARS1

Column: NIHMS1554664-supplement-Sup_DataSet_4.xlsx-GO_BD_FB-intersection
Genes (183): ABCA7, ABCB4, ABCC8, ABHD5, ACSM3, ACTR1B, ADAM22, ADRB1, AGK, AGO1, AK2, AKAP8L, ALAS1, ALMS1, ANKIB1, ANLN, AP3D1, ARF5, ARHGAP33, ATP11A, ATP1A2, BAD, BAX, CACNA1G, CACNA2D2, CACNG3, CAD, CALCR, CAMK1G, CAMK2B, CASP10, CBX5, CCL26, CD4, CDC27, CDKL3, CENPQ, CENPT, CETP, CFLAR, CFTR, CHRNA3, CROT, CTNNA1, CTNS, CUL1, CX3CL1, CYBA, CYP26B1, CYP51A1, CYTH3, DCN, DCUN1D1, DDX1, DDX11, DDX20, DGKG, DPEP1, DPM1, DVL2, EGF, EHD3, ELAC2, ELOVL5, ERCC1, F7, FGR, FKBP4, FMO1, FUCA2, FYN, GABRA1, GAL, GCKR, GCLC, GGCT, GLI3, HGF, HOXA11, HSPA5, HTR2A, IFIH1, INSRR, ISL1, ITCH, ITGA3, KCNK6, KDM1A, KMT2E, KRIT1, LASP1, LIG3, LTF, M6PR, MACROH2A2, MAD1L1, MAP1LC3A, MAPK1, MARK2, MBTD1, MCUB, MED24, MGST2, MTMR7, MYCBP2, MYO16, MYOC, MYOM2, NCAPD2, NDUFAB1, NDUFAF7, NEDD4L, NFYA, NME1-NME2, NOS2, NR1H4, NRP1, NUCB2, OBP2A, OSBPL7, P2RX7, PAF1, PDE4A, PDK2, PEX3, PGM3, PHLPP2, PIK3CB, PKD1, PLXND1, PPARGC1A, PPP1R12A, PPP5C, PRKACA, PRKAR2B, PRSS21, PSMA7, PSMC4, PTK2B, RANBP9, RBM5, REXO5, RHOA, RNF10, ROCK1, RPS6KA2, RRM2B, SAMD4A, SARM1, SEMA3F, SEZ6, SF3A1, SIRT1, SIRT2, SLC12A2, SLC25A17, SLC44A1, SLC4A1, SNU13, SOAT1, SOD3, SOX8, SPACA1, SPAST, SRI, SRRT, STAP1, STARD7, STAU2, TBXA2R, TFAP2B, TMEM161A, TNK2, TRAPPC6A, UBR2, UPF1, UQCRC1, UTP18, VAMP3, VCL, VPS41, VPS9D1, YBX3

Column: NIHMS1554664-supplement-Sup_DataSet_4.xlsx-GO_BD_FB-Unnamed_10
Genes (226): ABCB4, ABCC8, ACAA1, ACAT1, ACHE, ACTN2, ADAM22, ADGRA2, ADIPOR2, AGK, AGO3, AKR7A2, ANK1, AP2S1, APOC3, APOE, APOH, ARFGEF1, ARHGAP33, ASH1L, BAD, BRD1, BRINP1, CACNA1G, CACNA1I, CACNA2D2, CAD, CALCR, CAMK2B, CBX5, CCL26, CDH1, CDH3, CEACAM7, CECR2, CELSR3, CFLAR, CFTR, CIRBP, COX6A1, CPS1, CROT, CRY1, CTDP1, CX3CL1, CYBA, CYP46A1, DDX1, DDX11, DDX18, DGAT2, DGKQ, DNAH1, DNAH5, DNAJC11, DNM2, DRD4, EDN1, EFNA2, EHD3, ELAC2, EPB41L2, ERCC1, FBXO5, FBXW7, FUCA2, FYN, GAB2, GAL, GCFC2, GCKR, GCLM, GGT7, GIPR, GLI2, GRHL2, GSK3B, HDAC7, HDAC9, HECW1, HIF1A, HSPE1, HTR1B, IGF1, IRF3, ISL1, ITGA3, ITIH4, KCNAB2, KCNC1, KDM1A, KDM2B, KDM4A, KDM7A, KIF1B, KITLG, KLC1, KMT2E, LASP1, LIG3, LMAN1, LMO7, LTF, LYZL1, M6PR, MACROH2A1, MAP3K9, MAPK1, MAPK3, MARK2, MCUB, MED17, MED24, MPL, MRE11, MTMR7, MUSK, NCAPH2, NCDN, NDRG4, NDUFAB1, NDUFS1, NEDD4, NISCH, NOP53, NOS2, NR1H3, NR1H4, NR2E1, NTSR1, NUDCD3, OR5C1, OSBPL7, P2RX7, PAF1, PAFAH1B1, PAX6, PAX7, PDE4A, PDK2, PEX12, PHF7, PHLPP1, PHLPP2, PI4K2B, PIGQ, PIK3C2A, PKD1, PLEKHG6, PLXND1, PNKP, PPARGC1A, PPP2R5A, PPP5C, PPY, PRKACA, PRKCZ, PRODH, PROM1, PRPF6, PSMB2, PTGER3, PTPRN, PUS7, RBM5, RBX1, RHOA, RIPOR1, RNASET2, RNF10, ROCK1, RPTOR, RRP12, SAMD4A, SARM1, SCIN, SEMA3G, SF3A2, SIRT2, SLC25A13, SLC25A17, SLC35H1, SLC44A1, SLC44A2, SLC45A4, SLC4A1, SLC4A7, SMG6, SNAI2, SNAP23, SNX11, SOAT1, SOX8, SPAG9, SPAST, SPRTN, SRI, SUFU, SUPT16H, SYT13, SYT7, TAC1, TACR2, TFAP2B, TFPI, THOC3, THRA, THRAP3, TNC, TP53BP1, TP63, UBE2R2, UFL1, UIMC1, UPF1, USH1C, VAMP3, VCL, VPS41, VPS4A, VPS9D1, WAPL, WIZ, YBX3, ZC3H3, ZMYND10

Column: NIHMS1554664-supplement-Sup_DataSet_4.xlsx-GO_BD_FB-Unnamed_11
Genes (248): ACADVL, ACAT1, ACD, ACSM3, AGK, AGO1, AGO4, AKAP8L, AOC1, AP1M1, AP1M2, AP2B1, AP3D1, AP5M1, APOA1, APOA2, APOC3, APOH, ARHGAP33, ATP1B3, ATP5F1D, ATP6V1H, BAG4, BAG5, BRD1, CACNA1C, CACNA1I, CACNA2D2, CACNG3, CAD, CALCA, CAMK2B, CCDC88C, CCL24, CCS, CD38, CD4, CD74, CDC14A, CDC27, CDC45, CDH1, CDH3, CELF4, CENPA, CENPQ, CHRNA3, CHRNA4, CLCA1, CLCN6, CLNS1A, CLSPN, CLTCL1, COPS7A, CPS1, CRY2, CTNNA1, CUL3, CUL7, CX3CL1, CYBA, CYP51A1, DBF4, DCUN1D4, DDHD2, DDX11, DGKH, DHODH, DICER1, DMRTA2, DNAH5, DNAH6, DPEP1, DVL2, DYNLL1, EDC4, EDN1, ELL, ELOVL5, ENPP4, ERCC1, ERLIN1, FADS1, FAR2, FAT1, FGFR3, FLT4, FYN, FZD3, GCFC2, GCKR, GCLM, GDPD3, GHRL, GLI2, GLRX2, GOPC, GPC1, GSS, HAGH, HDAC4, HDAC7, HDAC9, HIPK2, HMOX1, HSPB1, HSPD1, HTR2B, HYAL2, IGF1, IGFBP5, IL6, INPP4A, IRAK3, ISL1, ITCH, ITIH1, JMJD6, KAT6A, KDM1A, LHX5, LUC7L, LUC7L3, LYG1, LYPLA2, MAP2, MAP4K3, MAPK1, MAPK10, MAPK3, MAPK8IP2, MARK4, MATK, MED24, MGST1, MMUT, MPO, MRE11, MUL1, MXI1, MYCBP2, MYH10, MYLK, NCAN, NCAPH, NCAPH2, NDUFS1, NEBL, NLRP2, NMRK1, NPC1L1, NR1H3, NR1H4, NT5C2, OR5F1, OSBPL3, P2RX3, P2RX7, PARP3, PAX7, PDE4D, PDGFB, PDGFRB, PDK2, PEX7, PHF14, PHPT1, PIAS1, PICALM, PIGQ, PIK3CG, PIN1, PLAUR, PLD1, PLEKHO1, POMC, PPM1F, PPP1R12A, PPP2R5B, PPP5C, PREX2, PRPF31, PSMA1, PTCD2, RAB27B, RABGAP1, RAD51, RAD51C, RARRES2, RGS17, RGS9, RHBDF1, RIMS1, RNASET2, RNF8, RTN4R, RUNX3, SCIN, SEC22C, SETD6, SGCA, SIRT1, SIRT2, SIRT4, SLC11A1, SLC22A2, SLC23A2, SLC25A24, SLC27A5, SLC34A1, SLC44A1, SLC4A7, SLC4A8, SLC6A4, SMG6, SMPD3, SNX1, SOX8, SPAG4, SPATA20, SPIN1, SPRTN, SRI, STAG3, STAP1, STAU2, STXBP2, TAC1, TACR2, TBPL1, TBXA2R, TERF2, TFAP2B, THOC3, TP63, TRAF4, TSG101, TYRO3, UPF1, UQCRC1, WAPL, WNT8A, XPO1, XRCC5, YBX2, ZDHHC6, ZDHHC8, ZMYND11
